Paper: PMC5722984
Source: Rummagene, which extracts columns of genes from supplementary tables. Genes are given as human symbols even where the study used another organism, and not in the table's order.

Column: fped-05-00258.nxml--Kinase
Caption: In Ph-like ALL, there are ABL-class rearrangements involving ABL**1**  Representative kinase rearrangements and therapeutic targets in Ph-like ALL.aABL1ABL2CSF1RPDGFRBPDGFRACRLF2JAK2EPORTSLPDGKHIL2RBNTRK3PTK2BTYK2FLT3FGFR1
Genes (16): CSF1R, NTRK3, EPOR, PTK2B, TSLP, CRLF2, ABL1, JAK2, TYK2, FGFR1, ABL2, IL2RB, FLT3, PDGFRB, PDGFRA, DGKH
